Paper: PMC13633451
Gene lists read by software from the paper's tables and supplementary files (Rummagene). Names were converted to human gene symbols, whatever the organism studied; row order is not kept.

Column: v1.xml-Table_3-Gene_symbol
Genes (10): BDNF, COMT, CYP2D6, DRD2, HTR1A, HTR2A, MAOA, MAOB, SLC6A3, SLC6A4

Column: v1.xml-Table_4-Gene_symbol
Genes (10): CHRNA4, CYP2D6, DRD2, GRIN2B, HTR1A, HTR2A, HTR2C, MAOA, MAOB, SLC6A4

Column: v1.xml-Table_5-Gene_symbol
Genes (10): DRD2, HTR1A, HTR2A, HTR2C, MAOA, MAOB, NR3C1, SLC6A3, SLC6A4, SRC
